Paper: PMC4730307
Gene lists read by software from the paper's tables and supplementary files (Rummagene). Names were converted to human gene symbols, whatever the organism studied; row order is not kept.

Column: ijms-17-00062.nxml--Gene_Name
Caption: and HGF. The primers (Sangon, Shanghai, China) used in these assays are shown in **Table 1**  Primers for RT-QPCRCD29CD44CD90ENGCYP3A4ALBG6PDc-METTFTFRCTFR2HNF1AHNF1BHGFGAPDH
Genes (14): ALB CD44 CYP3A4 ENG G6PD GAPDH HGF HNF1A HNF1B ITGB1 TF TFR2 TFRC THY1
